Paper: PMC8766492 (part 4 of 4)
Gene lists read by software from the paper's tables and supplementary files (Rummagene). Names were converted to human gene symbols, whatever the organism studied; row order is not kept.

Column: Table_3.xlsx-PEvsESE_controls-gene_symbol; Table_3.xlsx-PEvsESE_disease-gene_symbol
Caption: Click here for additional data file
Genes (407): ABAT, ABCA1, ABCA5, ABCG1, ACP3, ACSL3, ACSL5, ACSM3, ADAM12, ADAMTS8, ADGRG2, AFG2B, AGR3, AK4, AKR1C3, ALDH1A3, ALDH6A1, ANK3, ANKRA2, ANKRD35, ANXA3, APOD, ARL6IP5, ART3, ASF1B, ASIC2, ASS1, ATP1A1, ATP7B, ATP8B3, BAG5, BIRC3, BNIP3, BNIP3L, BTAF1, BTG3, C1QTNF2, C1S, C2CD4A, C9orf152, CA11, CADM1, CAP1, CAPN6, CARD10, CBLN1, CBR3, CCN3, CD36, CDC42SE2, CDS1, CDT1, CEACAM1, CEACAM21, CFD, CHIA, CHODL, CILP, CKMT2, CNN1, COL9A2, CPM, CPZ, CRABP2, CREG1, CRISP3, CRYAB, CRYBG1, CSRP2, CST1, CTH, CTNNA2, CTXN1, CWH43, CXCL13, CXCL14, CYB5A, CYP26A1, CYP2J2, CYP4B1, DACT2, DACT3, DEGS2, DERA, DHRS3, DHRS7, DIPK1B, DKK1, DLG5, DMKN, DNAJC15, DOK7, DPYSL4, DUOX1, DUOXA1, DUSP2, EAF2, EBF1, ECI2, EFHC2, ELP3, EMID1, ENPP3, EPHA2, EPS15, EPS8, ETNPPL, EVA1C, FAM107B, FAM110C, FAM177A1, FAM222A, FBXO21, FJX1, FKBP5, FLRT1, FOLR1, FOSB, FOXL2, FREM2, FRK, FZD5, GABRP, GAL, GCLC, GCNT3, GGTA1, GJA4, GLIS3, GMNN, GMPR, GNG11, GOLGA8A, GOLPH3, GPER1, GPNMB, GPRC5A, GSAP, HADHB, HAPLN4, HBB, HEY1, HGD, HLA-DOB, HMOX1, HOMER2, HOOK1, HPGD, HPN, HPRT1, HPS5, HSD17B2, HSPA2, IDH1, IDO1, IDO2, IFNGR1, IGFBP4, IHH, IL13RA2, IL15, IL1R1, IL20RA, IRS2, ISYNA1, ITGB8, IVNS1ABP, JAZF1, KAT2B, KCNJ2, KCNN4, KCTD3, KHDRBS3, KLF5, KRT17, LAMA2, LAMB1, LBH, LEFTY1, LHFPL3, LHFPL6, LIPG, LONRF3, LRP4, LRRC1, LRRC17, LRRC31, LYPLA1, MACROD1, MAL2, MAMDC2, MANEAL, MAOA, MAP2K6, MATN2, MED24, MEDAG, MEGF10, MFAP2, MFAP4, MFSD6, MGST1, MME, MMP11, MMP7, MN1, MOGAT1, MPHOSPH10, MPZL2, MRAP2, MRGPRF, MRPL3, MSANTD1, MSMO1, MSX2, MT1G, MT1M, MTR, MUC15, MUC16, MYO5C, NAMPT, NDP, NFIB, NFIL3, NHERF1, NICOL1, NOSTRIN, NPHP3, NPR3, NQO1, NR4A2, NRTN, NUP153, OFD1, OGDHL, OPRK1, OXCT1, PAFAH1B3, PAMR1, PAPSS1, PARM1, PCDH8, PCSK5, PCTP, PDGFRA, PDZD2, PDZD8, PEBP4, PENK, PGBD5, PHACTR3, PHYHIP, PKHD1L1, PLA2G10, PLA2G4A, PLCB4, PLCL1, PLCXD3, PLEKHB1, PLEKHF2, PLEKHH2, PLIN2, PLLP, PMAIP1, PMEPA1, PODXL2, POPDC3, PORCN, PPL, PPM1B, PPM1H, PPP1R36, PPP2R2C, PPP4R2, PRELID3B, PRKX, PRXL2A, PSAT1, PTGDS, PTGS1, PTGS2, PTH2R, PTN, PTS, PWWP3B, RAD54B, RANBP17, RAPH1, RARRES2, RASL11B, RBP7, REV3L, RGS2, RHOBTB3, RHOF, RHOU, RNF125, RORB, RPS6KA5, RSRP1, RTN4R, RXFP1, RYR3, SAT1, SBK1, SCARA5, SCARB2, SCGB1D2, SCGB2A1, SCGB2A2, SEC14L1, SECISBP2L, SEMA3B, SERINC5, SERPINA1, SERPINA5, SFRP1, SFTA2, SGK1, SGPP2, SHISA6, SHISA8, SIDT1, SLAIN1, SLC15A2, SLC16A1, SLC16A6, SLC22A3, SLC25A48, SLC26A2, SLC30A2, SLC31A2, SLC35B3, SLC3A1, SLC47A1, SLC7A5, SLCO2A1, SMIM24, SMTNL2, SNAI2, SNX30, SNX9, SOX7, SPOCK1, SPTSSA, SQLE, ST3GAL6, ST6GALNAC1, STEAP4, STK39, STX19, SUCLA2, SUDS3, SULT1E1, SYBU, TCN1, TENT5A, TFPI2, THEM4, THUMPD1, THY1, TIPARP, TLR3, TLR5, TM4SF1, TM4SF4, TMED6, TMEM119, TMEM132C, TMEM144, TMEM154, TMEM178A, TMEM196, TMEM268, TMEM61, TNFRSF12A, TOR4A, TPD52, TPD52L1, TRH, TRIB2, TSC22D3, TSPAN13, TUBB2B, TXNDC16, TXNIP, UAP1, UGT8, UPK1B, USP53, USP9X, VMP1, VNN1, WASHC2A, WFDC1, WHRN, WIF1, WIPI1, WNT7A, XDH, ZBED2, ZBTB16, ZBTB20, ZBTB8A, ZNF600, ZNF750

Column: Table_3.xlsx-PEvsMSE_control-gene_symbol
Caption: Click here for additional data file
Genes (1021): AASS, ABAT, ABCA1, ABCC3, ABCC8, ABCG1, ABCG2, ABHD17C, ABTB3, ACADSB, ACP3, ACSL1, ACSL5, ACSM3, ADAM12, ADAMTS1, ADAMTS15, ADAMTS16, ADAMTS19, ADAMTS5, ADCYAP1R1, ADGRF1, ADM, ADRA2A, AHNAK2, AIMP1, AK4, AKAP13, AKR1B10, ALDH1A1, ALDH1A2, ALDH1A3, ALDH8A1, AMIGO2, ANG, ANGPTL1, ANK2, ANKRD29, ANKRD33B, ANKRD55, ANLN, ANO1, ANO4, ANXA4, AOX1, APLP2, APOBEC3B, APOD, APOE, APOL1, AQP3, AR, ARG2, ARL15, ARMH4, ARNT2, ASF1B, ASIC2, ASPM, ATP12A, ATP1A2, ATP1B1, ATP2C2, ATP6V1A, ATP8B3, AURKA, AURKB, AVIL, B3GALT4, B4GALT4, BACE2, BCAT1, BCHE, BCL11A, BCL6, BCO1, BEND5, BEX1, BEX2, BEX5, BID, BIRC3, BIRC5, BLM, BLNK, BMF, BMPR1B, BNIP3, BRINP1, BRIP1, BTBD3, BTG2, BUB1B, C12orf75, C19orf33, C1QTNF2, C1QTNF7, C1R, C1S, C1orf116, C1orf198, C2CD4A, C2CD4B, C3, C4BPA, C4orf46, C6orf141, CA11, CACHD1, CADM1, CAP2, CAPZA2, CARD10, CATSPERB, CBLB, CBLN1, CBLN4, CCBE1, CCL8, CCN3, CCN4, CCNA1, CCNA2, CCNB1, CCNB2, CCND2, CCNE2, CCNO, CD109, CD36, CD44, CD55, CD58, CD68, CDA, CDC20, CDC25C, CDC42SE2, CDC45, CDC6, CDCA2, CDCA3, CDCA5, CDCA7, CDCA7L, CDCA8, CDH11, CDH16, CDH2, CDK1, CDK4, CDKN3, CDS1, CDT1, CDYL2, CEACAM1, CEACAM21, CEBPD, CEMIP, CENPA, CENPE, CENPF, CENPH, CENPK, CENPL, CENPN, CENPU, CENPW, CEP55, CEP78, CFD, CFI, CGN, CGNL1, CHEK1, CHN1, CHODL, CHST7, CILP, CITED2, CKS2, CLDN3, CLDN4, CLEC11A, CLEC3B, CLEC4E, CNN3, CNTN1, COL11A1, COL12A1, COL16A1, COL27A1, COL4A6, COL5A1, COL7A1, COLEC11, COMP, CORO2A, CP, CPE, CPM, CPZ, CRABP2, CREB3L4, CRISP2, CRISP3, CRISPLD1, CRISPLD2, CRMP1, CRYAB, CRYBG1, CSRP2, CTSA, CTSW, CUX2, CWH43, CXCL13, CXCL14, CYP26A1, CYP2C9, CYP3A5, CYP4B1, DACH1, DACT2, DAPK1, DAPL1, DBF4, DDIAS, DDX52, DEFB1, DEGS1, DEGS2, DENND2A, DEPDC1, DEPP1, DEPTOR, DERA, DESI1, DHCR24, DHRS3, DIO2, DKK1, DKK3, DLGAP5, DMBT1, DMKN, DNA2, DNAJB13, DNAJC10, DNAJC22, DNER, DOCK8, DONSON, DPP4, DPP6, DPY19L1, DPYSL3, DPYSL4, DSC2, DSCC1, DTL, DUOX1, DUOXA1, DUSP23, DYNLT3, E2F7, E2F8, ECM1, ECT2, EDN1, EDN3, EDNRA, EDNRB, EFHD1, EFNA1, EGFL6, EIF4E3, ELL2, ELN, ELOVL7, EMID1, EMILIN2, ENC1, ENPEP, ENPP3, EPAS1, EPB41L2, EPDR1, EPHX1, EPS8, ERO1A, ERP27, ESPL1, ETNPPL, ETS2, EVA1C, EXO1, EYA2, EZH2, EZR, F13A1, FAM107A, FAM107B, FAM110C, FAM13B, FAM149A, FAM169A, FAM177A1, FAM20A, FAM89A, FANCI, FANCL, FBLN2, FBN2, FBP1, FBXO32, FBXO5, FEN1, FGB, FGD4, FGF10, FGF7, FH, FHDC1, FHL2, FHOD3, FIGNL1, FILIP1, FIRRM, FJX1, FKBP5, FLRT1, FMO1, FMOD, FNDC1, FOLH1, FOSL2, FOXL2, FOXM1, FOXO1, FREM1, FRRS1L, FXYD3, FZD2, G0S2, GABARAPL1, GABRA2, GABRE, GABRP, GADD45A, GALNT12, GALNT15, GALNT17, GAREM1, GAS2, GAS2L3, GAST, GATA6, GATM, GBP2, GCLC, GCNT3, GDA, GDF15, GGH, GINS1, GINS2, GINS4, GJA4, GJB1, GJB2, GJB6, GLA, GLB1L2, GLI1, GLRX, GLT8D2, GMPR, GNAI1, GNLY, GPAT3, GPD1L, GPER1, GPR137C, GPR160, GPSM2, GPX3, GPX8, GRAMD1C, GRB14, GRB7, GREM2, GRN, GTSE1, GUCY1A2, GUCY1B1, GUSB, GZMA, GZMB, H1-2, H2AX, H2AZ1, H2BC12, H2BC21, H2BC5, HABP2, HACD1, HADH, HAL, HAND2, HAP1, HAPLN4, HAUS1, HELLS, HEY2, HGD, HHIP, HJURP, HLA-DOB, HMGB2, HMMR, HMOX1, HNF1B, HOOK1, HPSE, HSD17B2, HSPA1B, HSPB6, HTATIP2, HYLS1, ID3, ID4, IDO1, IDO2, IER3, IFNGR1, IGDCC4, IGF1, IGFBP1, IGFBP2, IGSF11, IHH, IL15, IL15RA, IL17RB, IL1R1, IL20RA, IL2RB, IL6ST, ILDR1, IMPA2, INPP4B, INSR, IP6K3, IRAG1, IRF8, IRS2, IRX3, ISG20, ISOC1, ITGB8, ITIH5, IVNS1ABP, JAM2, JUNB, JUP, KCNIP4, KCNK1, KCNN4, KIF11, KIF14, KIF15, KIF18B, KIF20A, KIF23, KIF26A, KIF2C, KIF4A, KIFC1, KIZ, KLF4, KLF5, KLF6, KLF9, KMO, KNL1, KRT17, KRT23, KRT7, KRT80, LACTB2, LAMA1, LAMA2, LAMA5, LAMB1, LAMB3, LAMP5, LBH, LCLAT1, LEF1, LEFTY1, LGALS3, LGMN, LHFPL3, LIF, LIG1, LIPA, LIPG, LLGL2, LMNB1, LMNB2, LMOD1, LOC107984936, LOC728392, LONRF3, LOXL1, LRATD2, LRFN5, LRIG3, LRRC17, LRRC31, LRRC3B, LRRN1, LTBP1, LTBP2, LURAP1L, LYPLAL1, MAD2L1, MAFF, MAL, MAL2, MAMDC2, MAOA, MAOB, MAP3K5, MAP3K8, MAP7, MCM10, MCM2, MCM3, MCM4, MCM5, MCM7, MCOLN3, MDK, MECOM, MED24, MEDAG, MELK, MEST, MFAP2, MFAP4, MFAP5, MFHAS1, MGAT4A, MGP, MGST1, MID1, MIS18A, MKI67, MLLT11, MME, MMP11, MMP7, MN1, MND1, MOCOS, MPZL2, MRAP2, MRGPRF, MRPS2, MRPS6, MSH6, MSLN, MSX1, MSX2, MT1F, MT1G, MT1M, MT1X, MT2A, MT4, MTCL1, MTF1, MTFR2, MTHFD2, MTUS2, MUC15, MUC20, MVP, MXRA5, MYB, MYBL2, MYH10, MYL6B, MYOCD, MZT2A, NABP1, NAMPT, NAP1L3, NASP, NCAPD2, NCAPG, NCAPG2, NCAPH, NCOA7, NDC80, NDRG1, NEFM, NEIL3, NEK2, NETO2, NEURL1B, NFIL3, NFKBIZ, NHERF1, NHS, NIBAN2, NID1, NKG7, NLGN4X, NLRC5, NMT2, NMU, NNMT, NOSTRIN, NPAS3, NPR1, NPR2, NPW, NPY1R, NRG2, NRIP1, NT5DC2, NUF2, NUPR1, NUSAP1, OGDHL, OGN, OIP5, OLFM1, OLFML2A, OPN3, OPRPN, ORC1, ORC6, OSMR, OVGP1, P2RY14, PABPC4L, PAEP, PAG1, PALLD, PAMR1, PAPLN, PAPPA, PARM1, PAX8, PBK, PC, PCDH19, PCDH20, PCED1B, PCLAF, PCNA, PCSK5, PDGFC, PDGFD, PDGFRA, PDGFRL, PDK4, PDZD2, PDZK1IP1, PENK, PER2, PERP, PGBD5, PGR, PGRMC1, PHGDH, PHLPP1, PHYHIPL, PID1, PIGR, PIK3R1, PIMREG, PIP5K1B, PLA1A, PLA2G10, PLA2G2A, PLAAT3, PLAAT4, PLAGL1, PLBD1, PLCB4, PLCL1, PLCXD3, PLEC, PLEKHA7, PLEKHB1, PLIN2, PLK2, PLLP, PLPP3, PLXDC2, PMAIP1, PMEPA1, PNMA8A, PNP, POLA1, POLD4, POLE2, POPDC3, PORCN, POSTN, PPFIBP2, PPL, PPM1B, PPM1H, PPP1R14C, PPP1R36, PPP1R3B, PPP2R2C, PRC1, PRDM6, PRF1, PRIM1, PRKCQ, PRKX, PRL, PRLR, PRODH, PROK1, PROSER2, PRR15, PRR16, PRRG4, PRSS12, PRSS23, PRTFDC1, PRUNE2, PRXL2A, PSAT1, PSIP1, PSRC1, PSTK, PTCH1, PTGDS, PTGER2, PTGS1, PTHLH, PTN, PTPRR, PTTG1, PWWP3B, PXYLP1, PYGL, PYROXD1, RAB11FIP1, RAB38, RAB9A, RACGAP1, RAD51AP1, RAD54L, RAI14, RAI2, RAPH1, RASD1, RASEF, RASGRP1, RASL11B, RASSF2, RASSF6, RBBP7, RBP4, RBP7, RETREG1, RFC3, RFC4, RGS10, RGS2, RGS7BP, RHOBTB1, RHOBTB3, RHOU, RHPN2, RIMKLB, RIN2, RNASE4, RNASEH2A, RNF157, RORB, RORC, RPRM, RPS6KA5, RRAGD, RRAS, RRM1, RRM2, RXFP1, S100A1, S100A10, S100A3, S100A4, S100A6, S100P, SACK1D, SACS, SALL2, SAMHD1, SAPCD2, SCARA5, SCCPDH, SCGB2A1, SCGB2A2, SCIN, SCUBE2, SECISBP2L, SEMA3C, SEMA3E, SEMA4B, SERINC5, SERPINA1, SERPINA3, SERPING1, SESTD1, SFN, SFRP1, SFRP4, SFTA2, SGK1, SGO2, SGPP2, SH2D3A, SH3BGRL3, SHC2, SHCBP1, SKA1, SKA3, SLC15A1, SLC15A4, SLC16A3, SLC16A9, SLC18A2, SLC18B1, SLC1A1, SLC22A3, SLC25A48, SLC26A2, SLC27A6, SLC2A8, SLC30A2, SLC34A2, SLC38A1, SLC38A5, SLC39A14, SLC39A6, SLC3A1, SLC44A1, SLC44A4, SLC47A1, SLC5A1, SLC5A3, SLC60A1, SLC6A12, SLC7A2, SLCO4A1, SLFN11, SLPI, SMC2, SMC4, SMIM31, SMIM5, SNX10, SNX9, SOCS1, SOD2, SORCS1, SOX17, SPAG5, SPC24, SPC25, SPDEF, SPHK1, SPIN4, SPINT1, SPOCK1, SPP1, SPTLC3, SPTSSA, SQOR, SRD5A3, SSPN, ST3GAL1, ST3GAL6, STAR, STARD4, STAT3, STC1, STEAP3, STEAP4, STOM, STX18, STXBP6, STYK1, SYNE2, SYT1, SYT11, SYTL3, TACC3, TACSTD2, TAP1, TBC1D2, TBC1D8, TC2N, TCEAL7, TCF19, TCF4, TCIM, TCN1, TENM4, TENT5A, TGFBI, TGM2, THBD, THSD7A, THY1, TIMP3, TIPIN, TK1, TLCD1, TLR3, TLR5, TM4SF1, TMBIM1, TMC4, TMC5, TMCC3, TMEM106C, TMEM119, TMEM120B, TMEM140, TMEM154, TMEM178A, TMEM196, TMEM200A, TMEM252, TMEM35A, TMEM37, TMEM45B, TMEM61, TMEM63A, TMEM97, TMEM98, TMOD1, TMPO, TMPRSS4, TMSB15A, TNC, TNFAIP2, TNS2, TNS3, TOB1, TOP2A, TOX2, TP53INP2, TPBG, TPD52L1, TPK1, TPRKB, TPX2, TRH, TRIB2, TRIM59, TRIM6, TRIP13, TRNP1, TRPC4, TRPM8, TSPAN12, TSPAN6, TSPAN8, TSPO, TSPYL5, TTK, TUBA4A, TUBB2B, TUFT1, TUNAR, TYMP, TYMS, UBE2C, UBE2T, UCHL1, UPK1B, VANGL2, VASH2, VNN1, VRK1, VSTM4, VWA8, WDR77, WFDC1, WHRN, WIF1, WIPI1, WNT5A, XDH, YPEL3, ZBED2, ZBTB16, ZC3HAV1, ZCCHC12, ZEB1, ZFP36, ZNF300, ZNF367, ZNF704, ZNF750, ZWILCH, ZWINT

Column: Table_3.xlsx-PEvsMSE_disease-gene_symbol
Caption: Click here for additional data file
Genes (688): ABAT, ABCC3, ABCC8, ABHD17C, ACADSB, ACKR1, ACP3, ACSL1, ACSL5, ADAM12, ADAMTS1, ADAMTS15, ADAMTS16, ADAMTS5, ADCYAP1R1, ADGRB2, ADGRF1, ADM, ADRA2A, AGMAT, AGPAT5, AIMP1, AKR1B10, ALDH1A3, AMIGO2, ANG, ANGPTL1, ANK2, ANKRD29, ANKRD55, ANLN, ANO1, ANO4, ANXA2, ANXA4, ANXA9, AOC1, AOX1, APLP1, APLP2, APOBEC3B, APOD, APOL1, AQP3, ARG2, ARHGAP29, ARSL, ASF1B, ASIC2, ATP1A2, ATP1B1, ATP2C2, ATP6V0E2, ATP6V1A, ATP8B3, AURKB, BCL6, BCO1, BEND5, BEX1, BEX2, BIRC5, BNIP3, BRINP1, BTBD3, BUB1B, C12orf75, C1QTNF2, C1R, C1S, C1orf116, C2CD4A, C2CD4B, C3, C4BPA, C6orf141, CA11, CADM1, CAND2, CAPN2, CAPZA2, CARD10, CATSPERB, CBLN1, CBLN4, CCDC146, CCL8, CCNA1, CCNB1, CCNB2, CCNO, CD247, CD36, CD44, CD55, CD58, CDA, CDC20, CDCA3, CDCA7, CDCA7L, CDH1, CDH13, CDH16, CDK1, CDKN3, CDT1, CDYL2, CEACAM1, CEACAM21, CEBPD, CEL, CEMIP, CENPA, CENPH, CENPK, CENPU, CEP55, CFD, CGNL1, CHI3L1, CHODL, CHTF18, CITED2, CKS2, CLDN10, CLDN4, CLEC11A, CLEC3B, CLEC4E, CLIC3, COL16A1, COL27A1, COL7A1, COL9A2, COLEC11, COMP, CP, CPE, CPM, CPZ, CRABP2, CREB3L4, CRISP2, CRISP3, CRISPLD1, CRYAB, CSRP2, CTSW, CXCL13, CXCL14, CXCR4, CYP24A1, CYP26A1, CYP2C9, CYP3A5, CYP4B1, CYS1, DACH1, DACT2, DAPK1, DDX52, DEFB1, DEGS1, DEGS2, DENND2A, DEPP1, DEPTOR, DERA, DHCR24, DHRS11, DHRS3, DKK1, DKK3, DLGAP5, DMKN, DNER, DNM1, DPP4, DPYSL2, DPYSL4, DUSP2, DYNC1I1, DYNLT3, E2F8, ECM1, EDN3, EDNRB, EFNA1, EGFL6, EIF4E3, ELL2, ELOVL7, EMID1, ENC1, ENPEP, ENPP3, EOMES, EPAS1, EPDR1, EPS8, ERBB3, ERO1A, ERP27, ETNPPL, ETS2, EVA1C, EYA2, EZR, F13A1, FAM107B, FAM110C, FAM149A, FAM162B, FAM169A, FAM177A1, FAM222A, FAM229B, FAM241A, FBLN2, FBN2, FBP1, FBXO32, FGB, FHDC1, FHOD3, FJX1, FKBP5, FLRT1, FMOD, FNDC1, FOLR1, FOSL2, FOXL2, FOXM1, FOXO1, FOXO6, FOXQ1, FXYD3, FZD2, G0S2, GABARAPL1, GABRA2, GABRE, GABRP, GADD45A, GAL, GALNT12, GALNT17, GAST, GATA6, GBP2, GCLC, GCNT3, GDF15, GGH, GGT6, GINS1, GJA4, GJB2, GJB6, GLA, GLT8D2, GNAI1, GNLY, GPBAR1, GPER1, GPR160, GPX2, GPX3, GRAMD1C, GRAMD2B, GRB7, GREM2, GUCY1B1, GZMA, GZMB, H1-2, H2AX, HABP2, HACD1, HAL, HAPLN4, HELLS, HEY2, HGD, HNF1B, HPGD, HPSE, HSD17B2, HSPB6, HTATIP2, ID3, ID4, IDO1, IDO2, IER3, IGDCC4, IGFBP1, IHH, IL15, IL17RB, IL1R1, IL20RA, IL2RB, IL6ST, IMPA2, IP6K3, IRS2, IRX3, IRX5, ISG20, ISOC1, ISYNA1, ITGA3, ITGAD, IVNS1ABP, JUP, KAZALD1, KCNG1, KCNK1, KCNN4, KIF11, KIF15, KIF18B, KIF20A, KIF4A, KIR2DL4, KIR3DL1, KIR3DL2, KLF4, KLF5, KLF6, KLK1, KMO, KRT17, KRT7, KRT80, LACTB2, LAGE3, LAMA1, LAMB1, LAMB3, LAMP5, LBH, LBP, LCP1, LEFTY1, LEPROT, LHFPL3, LIF, LIG1, LMNB1, LMOD1, LOC100129098, LOC107984936, LOC728392, LOXL1, LRATD2, LRIG3, LRRC17, LRRC31, LRRN1, LTBP1, LTBP2, LYPD3, LYPLAL1, MAFF, MAGEL2, MAL2, MAMDC2, MAOA, MAOB, MAP3K5, MCM2, MCM7, MDK, MED24, MEDAG, MELK, MEST, MFAP2, MFAP5, MFHAS1, MGST1, MME, MMEL1, MMP11, MMP26, MMP7, MN1, MOCOS, MPPED2, MRAP2, MRGPRF, MRPS2, MSX1, MSX2, MT1F, MT1G, MT1M, MT1X, MT2A, MTCL1, MTF1, MTHFD2, MUC16, MUC20, MVP, MXRA5, MYB, MYBL2, MYL6B, MYO5C, MYOCD, NABP1, NAMPT, NANOS1, NAP1L3, NCOA7, NDC80, NDRG1, NEFM, NFIL3, NFKBIZ, NHERF1, NKG7, NMU, NNMT, NOG, NOSTRIN, NPAS3, NRG2, NT5DC2, NUPR1, NUSAP1, OGDHL, OGN, OIP5, OLFM1, OLFM4, OLFML2A, OPN3, OSMR, OSR1, OVGP1, P3H4, PABPC4L, PAEP, PAG1, PAMR1, PAPLN, PARM1, PAX8, PBK, PCDH17, PCDH8, PCED1B, PCLAF, PCSK5, PDGFC, PDGFRA, PDGFRL, PDZD2, PDZK1IP1, PENK, PERP, PGR, PGRMC1, PHGDH, PHLPP1, PHYHIPL, PID1, PIK3R1, PIMREG, PIP5K1B, PKHD1L1, PLA2G10, PLA2G2A, PLAAT3, PLAAT4, PLCB4, PLCL1, PLCXD3, PLEKHB1, PLIN2, PMAIP1, PMEPA1, PNMA8A, PNP, PODXL2, POPDC3, PORCN, POSTN, PPFIBP2, PPM1B, PPP2R2C, PRC1, PRF1, PRKX, PRODH, PROK1, PRR15, PRR15L, PRR16, PRUNE2, PSAT1, PSRC1, PTCH1, PTGER2, PTGS1, PTPRR, PTTG1, PWWP3B, QPRT, RAB11FIP1, RAB9A, RAD51AP1, RAPH1, RARRES1, RASD1, RASL11B, RASSF2, RBP4, RBP7, RDH10, RETREG1, RFK, RFTN1, RHEX, RHOU, RHPN2, RIMKLB, RIN2, RIPPLY3, RNASE4, RNASEH2A, RORC, RPL39L, RPRM, RRM2, RTN4R, RXFP1, S100A1, S100A10, S100A3, S100A4, S100P, SACK1D, SALL2, SAMD3, SAPCD2, SBK1, SCARA5, SCCPDH, SCGB2A2, SCUBE2, SECISBP2L, SEMA3C, SERINC5, SERPINA1, SERPINA3, SERPINA5, SERPING1, SESTD1, SFN, SFRP1, SFRP4, SGK1, SGPP2, SH2D3A, SHC2, SHISAL2A, SLC15A1, SLC15A4, SLC16A3, SLC16A9, SLC18A2, SLC1A1, SLC22A4, SLC26A2, SLC27A6, SLC30A2, SLC34A2, SLC38A1, SLC3A1, SLC44A1, SLC44A4, SLC46A2, SLC47A1, SLC51B, SLC60A1, SLC6A12, SLC7A2, SLCO4A1, SLPI, SMIM31, SNX10, SNX9, SOD2, SOX17, SPC24, SPC25, SPDEF, SPIN4, SPINK1, SPINK2, SPOCK1, SPP1, SPTLC3, SPTSSA, SQOR, SRARP, SRD5A3, SSPN, STAR, STC1, STOM, STON1, STXBP6, SULT1A1, TACC3, TBC1D8, TC2N, TCEAL7, TCIM, TCN1, TFF3, TGFBI, TGM2, THBD, THBS2, TIMP3, TK1, TLR3, TM4SF1, TMBIM1, TMC5, TMEM106C, TMEM119, TMEM120B, TMEM140, TMEM154, TMEM178A, TMEM196, TMEM252, TMEM35A, TMEM37, TMEM45B, TMEM61, TMEM98, TMOD1, TMPRSS4, TMSB15A, TNFAIP2, TNNC1, TOB1, TOP2A, TOX2, TRAK2, TRH, TRIB2, TRNP1, TRPM8, TSPAN6, TSPAN8, TTK, TUBA4A, TUBB2B, TUFT1, TUNAR, TXNIP, TYMP, TYMS, UAP1, UBE2C, UBE2T, UPK1B, VANGL2, VNN1, WFDC1, WFDC2, WIF1, ZBTB16, ZC3HAV1, ZCCHC12, ZNF367, ZWINT

Column: Table_3.xlsx-ESEvsMSE_control-gene_symbol
Caption: Click here for additional data file
Genes (337): ABCC3, ABCC8, ADAMTS1, ADAMTS5, ADCYAP1R1, AIMP1, ALDH8A1, AMIGO2, ANLN, ANO1, ANO4, ANXA4, AOX1, APOBEC3B, APOD, APOL1, AQP3, ARG2, ART3, ASF1B, ATP23, ATP6V1A, AURKB, BACE2, BCL6, BCO1, BEND5, BIRC5, BRIP1, BTBD3, BTG3, BUB1B, C2CD4A, C2CD4B, C4BPA, C6orf141, CALB2, CALD1, CATSPERB, CBLB, CCNB1, CCNB2, CD55, CDC20, CDC6, CDCA7, CDCA7L, CDK1, CDKN2C, CDKN3, CEBPD, CENPA, CENPH, CENPK, CENPW, CEP55, CITED2, CKS2, CLDN4, CLEC11A, COL16A1, COMP, CP, CPE, CPEB4, CRABP2, CREB3L4, CRISP3, CRISPLD1, CRYAB, CSRP2, CXCL14, CYP2C9, CYP3A5, CYP4X1, DAPK1, DBF4, DDIAS, DDX52, DEFB1, DENND2A, DEPP1, DEPTOR, DKK3, DLGAP5, DNAJC9, DPP4, DPY19L1, DSC2, DTL, DUSP1, DYNC1I1, DYNLT3, ECM1, ECT2, EDN3, EFNA1, EGFL6, EIF4E3, ELOVL7, EPAS1, EPHX1, ESPL1, EXPH5, EZH2, EZR, F10, FAM149A, FAM20A, FAM81A, FANCG, FBXO32, FBXO5, FHDC1, FOSL2, FOXM1, FOXO1, GABARAPL1, GABRA2, GABRE, GADD45A, GALNT12, GALNT17, GAREM1, GAS2L3, GBP1, GBP2, GGH, GINS1, GINS2, GLRX, GLT8D2, GNG11, GPM6B, GPX3, GRAMD1C, GZMA, H2AX, H2AZ1, HABP2, HACD4, HAL, HAPLN4, HAUS1, HEY2, HIBCH, HJURP, HMMR, HNF1B, ID4, IDO2, IGDCC4, IL15, IL6ST, IRS2, IRX3, JUNB, JUP, KCNMB2, KIF11, KIF15, KIF18B, KIF20A, KIF23, KIF26A, KIF4A, KIT, KLF6, LAMB3, LIG1, LMNB1, LMNB2, LOC107984936, LOC728392, LOXL1, LRP4, LRRC17, LRRN1, MAD2L1, MAOA, MAP3K5, MAP3K8, MCM2, MCM5, MDK, MELK, MET, MFAP2, MFHAS1, MMP11, MSX1, MSX2, MT1F, MT1G, MT1M, MT2A, MTCL1, MTF1, MXRA5, MYL6B, MYOCD, NABP1, NAP1L3, NCAPD2, NCAPG, NCAPG2, NDC80, NETO2, NEURL1B, NFKBIZ, NLRC5, NME4, NNMT, NRG2, NT5DC2, NUF2, NUSAP1, OIP5, OLFM1, PABPC4L, PALMD, PAPLN, PAX8, PBK, PCED1B, PCLAF, PCNA, PDGFC, PHACTR3, PHYHIPL, PIMREG, PIP5K1B, PLAAT3, PLBD1, PLPPR4, PMEPA1, PNMA8A, PNP, POSTN, PPFIBP2, PRC1, PRKCQ, PRR15, PRTFDC1, PRUNE2, PSRC1, PTPRR, PTTG1, RAD51AP1, RAPH1, RASEF, RASSF2, RBP7, RESF1, RETREG1, REXO5, RFLNB, RHPN2, RIMKLB, RMI1, RNASEH2A, RNF157, RRM1, RRM2, RSPH9, S100A1, SACK1D, SERPING1, SESTD1, SFRP4, SGO2, SHC2, SIPA1L2, SLC15A1, SLC15A4, SLC16A3, SLC18B1, SLC1A1, SLC26A4, SLC30A2, SLC34A2, SLC38A1, SLC3A1, SLC44A1, SLC47A1, SLC60A1, SLC7A2, SLC7A3, SLCO4A1, SLFN11, SOD2, SOX17, SPAG5, SPATC1L, SPDEF, SPIN4, SPP1, SQOR, STXBP6, SYNE2, TACC3, TBC1D8, TC2N, TCEAL7, TCF19, TCN1, TENM4, TGM2, TIMP3, TK1, TLR3, TMC5, TMEM106C, TMEM119, TMEM200A, TMEM45B, TMEM98, TMSB15A, TOP2A, TPX2, TRH, TRIP13, TRPC4, TRPM8, TSPAN11, TSPAN8, TTK, TYMS, UBE2C, UBE2T, VANGL2, WDR77, WFDC1, WFDC2, ZC3HAV1, ZNF367, ZWINT

Column: Table_3.xlsx-ESEvsMSE_disease-gene_symbol
Caption: Click here for additional data file
Genes (585): ABCA5, ABCC3, ABHD17C, ACKR1, ACSL3, ACYP1, ADAMTS8, ADGRF1, ADGRG2, ADRA2A, AFG2B, AGR3, AGTRAP, AIMP1, AKR1B10, ALKAL2, ALPL, AMIGO2, ANAPC4, ANG, ANK3, ANKRA2, ANKRD35, ANKRD55, ANLN, ANO1, ANXA3, ANXA4, AOC1, AOX1, APOD, AQP3, ARG2, ARSL, ART3, ASRGL1, ASS1, ATAD2, ATP1B1, ATP2C2, ATP6V0E2, ATP6V1A, BAG5, BARD1, BCL3, BCO1, BIRC3, BTG3, BUB1B, C11orf96, C12orf75, C19orf33, C1orf116, C2CD4A, C2CD4B, C3, C4BPA, C6orf141, CACNA1D, CALB2, CAPN6, CAPSL, CASTOR1, CATSPERB, CBR3, CCDC146, CCNB1, CCNB2, CD36, CD55, CD7, CDA, CDC20, CDH1, CDH3, CDK1, CDYL2, CEBPD, CENPK, CEP192, CEP55, CFD, CGNL1, CILP, CITED2, CKB, CKMT2, CLDN10, CLDN4, CLHC1, CLU, CMAS, CNN1, CNTN3, COA8, COBL, COL16A1, COLEC11, COMP, CORO1A, COTL1, CP, CREB3L4, CREG1, CRISP3, CRISPLD1, CRYAB, CSRP2, CTNNA2, CTSW, CXCL13, CXCL14, CYB5A, CYP24A1, CYP26A1, CYP2C9, CYP2J2, CYP3A5, CYP4X1, CYS1, DBF4, DCPH1, DCPS, DDX52, DEFB1, DEPP1, DEPTOR, DHRS3, DKK1, DKK3, DLGAP5, DLX6, DNAI7, DNAJC9, DNER, DOK5, DPP4, DUOX1, DUOXA1, DUSP1, DUSP23, DUSP5, DYNC1I1, DYNLT3, EAF2, ECI2, ECM1, ECT2, EDN3, EDNRB, EFEMP1, EFHC2, EFNA1, EIF4E3, ELF3, ELOVL7, ELP3, ENPP3, EPB41L2, ERP27, ETFRF1, ETHE1, EZH2, FAM149A, FAM167B, FAM169A, FANCL, FBLN5, FBXO21, FBXO32, FGB, FGR, FNDC1, FOLH1, FOLR1, FOSL2, FOXO1, FOXQ1, FRAS1, FREM2, FXYD3, FXYD5, FZD5, G0S2, GABARAPL1, GABRA2, GABRE, GADD45A, GALE, GALNT12, GAST, GBP2, GDF15, GDF7, GGCT, GGH, GGTA1, GJB2, GJB6, GLT1D1, GLT8D2, GMPR, GNG11, GNLY, GOLGA8A, GP2, GPBAR1, GPM6B, GPR160, GPRC5A, GPX3, GRAMD1C, GRB7, GREM2, GRN, GUCY1B1, GZMA, GZMB, HABP2, HACD3, HACD4, HADH, HAL, HAP1, HERPUD1, HEY1, HEY2, HGD, HIBCH, HK2, HLA-DOB, HLTF, HMGB2, HMGN3, HNF1B, HOMER2, HPGD, HPRT1, HSD11B2, HSPB6, ID4, IDH1, IDO1, IER3, IFIH1, IGDCC4, IGF1, IGFBP1, IGFBP3, IL2RB, IL2RG, IL4R, IL6ST, IMPA2, INHBB, IQGAP2, IRX3, IRX5, ISG20, ITGA3, ITGAD, JUNB, JUP, KBTBD7, KCNG1, KCNJ2, KHDRBS3, KIAA1210, KIF11, KIF12, KIF20A, KIF23, KIR2DL1, KIR2DL4, KIR3DL1, KIR3DL2, KLF6, KMO, KRT7, LAMA5, LAMB3, LBP, LIF, LOXL1, LPAR3, LRATD2, LRP4, LRRC1, LRRC17, LRRN1, LYPD3, MAFF, MAGED1, MAL, MAOA, MAP2K6, MAP3K5, MATN2, MEGF10, MET, MFAP2, MFAP5, MFHAS1, MFSD6, MGME1, MLPH, MMP26, MNS1, MOGAT1, MORC4, MOXD1, MPHOSPH10, MPPED2, MPZL2, MRPL3, MRPS2, MSX1, MSX2, MT1F, MT1G, MT1M, MT1X, MT2A, MTARC1, MTCL1, MUC16, MUC20, MVP, MXRA5, MYOCD, NABP1, NAP1L3, NCOA7, NDC80, NDP, NDRG1, NDRG2, NEFM, NFIA, NFIB, NFKBIZ, NKD2, NKG7, NNMT, NOG, NOS3, NRG2, NTN4, NUP153, NUPR1, NUSAP1, OCIAD2, OFD1, OGN, OLFM1, OLFM4, OPRK1, OSMR, PABPC4L, PAEP, PAM, PAPSS2, PAX8, PBK, PCDH17, PCDH7, PCLAF, PCNA, PCTP, PDGFC, PDZD8, PDZK1IP1, PEBP4, PGR, PGRMC1, PHACTR3, PHYHIPL, PIP5K1B, PJVK, PKHD1L1, PKP2, PLA2G2A, PLA2G4A, PLAAT3, PLAAT4, PLD6, PNMA8A, PNP, POC1B, POSTN, PPFIBP2, PPM1H, PPP1R1B, PPP4R2, PRC1, PRELID3B, PRF1, PRKCQ, PRODH, PROK1, PROM1, PRR15, PRR15L, PRTFDC1, PSPH, PTGER2, PTGS2, PTH2R, PTPRR, PVRIG, RAB4A, RAD54B, RAMP3, RANBP17, RARRES1, RASSF2, RBP4, RBP7, RCN2, RDH10, RETREG1, RFLNB, RHPN2, RIMKLB, RMI1, RNASE4, RNF183, RPRM, RRM2, RRM2B, RSRP1, RWDD3, S100A1, S100A3, S100A4, S100P, SACK1D, SAMHD1, SASH3, SBNO2, SCCPDH, SCGB1D2, SCGB2A2, SCML1, SDC1, SEC14L1, SEMA3C, SEMA4B, SERPINA5, SERPING1, SESTD1, SFN, SFRP4, SH2D2A, SH2D3A, SHISA6, SHISA8, SLAIN1, SLC12A2, SLC15A1, SLC15A2, SLC15A4, SLC16A3, SLC16A6, SLC18A2, SLC18B1, SLC1A1, SLC22A4, SLC26A4, SLC27A4, SLC30A2, SLC35B3, SLC38A1, SLC40A1, SLC44A1, SLC44A3, SLC44A4, SLC46A2, SLC47A1, SLC60A1, SLC6A12, SLC7A1, SLC7A2, SLC7A5, SLCO4A1, SLITRK6, SLPI, SMC4, SMIM24, SMIM31, SNX10, SNX30, SOCS3, SOD2, SORBS2, SOX17, SOX7, SPAG4, SPDEF, SPIN4, SPINK1, SPINT1, SPP1, SPSB1, SQLE, SRD5A3, SST, ST3GAL6, ST6GALNAC1, STC1, STEAP4, STK39, STX18, STX19, STXBP6, SUDS3, SULT1E1, SYBU, TAGLN, TBC1D2, TC2N, TCN1, TEX101, TFPI2, TGM2, THBD, THBS2, THEM4, THUMPD1, TIGD2, TIMP3, TLCD4, TLE2, TMC5, TMED6, TMEM100, TMEM116, TMEM119, TMEM132C, TMEM144, TMEM178A, TMEM252, TMEM268, TMEM37, TMEM45B, TMEM63C, TMEM92, TMPRSS4, TMSB15A, TNFAIP2, TNFSF10, TNNC1, TOM1, TOP2A, TOX3, TP53INP2, TPD52L1, TRH, TRIM22, TRNP1, TRPM8, TSC22D3, TSPAN13, TSPAN15, TSPAN8, TTK, TUBA4A, TXNDC16, TYMP, UBE2T, UGT8, VCAN, VLDLR, WFDC1, WFDC2, XDH, XK, ZAP70, ZBED2, ZBTB8A, ZG16B, ZNF367, ZNF516, ZNF589, ZWINT
